Paper: PMC8257712
Source: Rummagene, which extracts columns of genes from supplementary tables. Genes are given as human symbols even where the study used another organism, and not in the table's order.

Column: 41598_2021_92408_MOESM2_ESM.xlsx-GFP_vs_FIP200_MED_differential-Gene_names
Caption: binding partners were TBK1, TBKBP1/SINTBAD, and several autophagy receptors (TAX1BP1, SQSTM1/p62, and NBR1) (Table **S1**)  Supplementary Information 2
Genes (285): AAAS, ACSL1, ACTR1A, AGO2, AIMP1, ANKRD26, APC, ATG13, ATG16L1, ATG5, ATP13A1, ATP2A2, ATP5F1A, ATP5F1C, ATXN2L, AZI2, BANF1, BBS4, BRK1, C9orf72, CAD, CANX, CCAR2, CCDC138, CCDC47, CCPG1, CDK1, CDK5RAP3, CDS2, CEP170, CIAPIN1, CKAP4, CLPTM1, CLTC, COPS4, CUX1, DAD1, DDOST, DDRGK1, DDX17, DDX20, DDX21, DDX5, DHCR7, DHX36, DHX9, DNAJA1, DNAJC10, DPM1, DSP, DYNLL1, EBP, EDC4, EIF3D, EIF4A3, EMC1, EMC2, EMC3, EMC4, EMC6, EMD, ENTR1, ERLIN2, ESYT1, ETAA1, FAF2, FDFT1, FKBP8, FLAD1, FXR2, G3BP2, GARRE1, GCDH, GCN1, GEMIN5, GNPAT, HACD3, HACL2, HERC2, HM13, HNRNPC, HNRNPD, HNRNPF, HNRNPH1, HNRNPM, HNRNPU, HNRNPUL1, HSBP1, HSD17B12, HSDL1, HSP90AA1, HSP90AB1, IARS1, IDH2, IGF2BP1, IGF2BP3, IKBIP, INA, IPO7, IRS4, ITPR3, KPNA2, KRT18, KRT19, KRT8, KTN1, LARP1, LARP4B, LARS1, LAS1L, LBR, LEMD3, LIG3, LMAN1, LMAN2, LONP2, LRRC59, MAP1B, MATR3, MDN1, MIB1, MKRN2, MLEC, MOV10, MSH6, MTMR4, NBR1, NCBP1, NCLN, NEURL4, NUBP1, NUFIP2, OAT, OFD1, OSBPL8, PABPC1, PABPC4, PARP1, PCM1, PEX14, PGRMC1, PIGS, PIGT, PLK1, PPP1CA, PREB, PRKDC, PRRC2C, PSMA2, PSMA5, PSMA6, PSMB2, PSMC1, PSMC3, PSMC5, PSMC6, PSMD1, PSMD3, PTPN1, PTRH2, PURA, RB1CC1, RBM12B, RBM14, RBMX, RPA1, RPA2, RPA3, RPL10, RPL10A, RPL12, RPL13, RPL14, RPL17, RPL18, RPL18A, RPL21, RPL24, RPL27, RPL27A, RPL28, RPL3, RPL30, RPL4, RPL6, RPL7, RPL7A, RPL8, RPLP1, RPLP2, RPN1, RPN2, RPS13, RPS16, RPS18, RPS2, RPS23, RPS27, RPS27L, RPS3, RPS3A, RPS4X, RPS6, RPS8, RPS9, RRBP1, SAFB, SAFB2, SCAMP3, SCD, SCFD1, SEC11A, SEC16A, SEC22B, SEC61A1, SEC63, SKIC8, SLC27A4, SLFN11, SMC1A, SMC3, SMCR8, SNRPA1, SOAT1, SQSTM1, SRPRB, SRSF1, SRSF10, SRSF7, SRSF9, SSBP1, SSR3, SSR4, STAT3, STT3A, STT3B, SURF4, SYNCRIP, TAGLN2, TAX1BP1, TBK1, TBKBP1, TECR, TELO2, TIMM50, TM9SF3, TMED10, TMEM33, TMEM43, TMEM97, TMF1, TMPO, TNRC6A, TNRC6B, TOPORS, TP53BP1, TRA2A, TRA2B, TRIM27, TRIM4, TTK, TUBA1B, TUBB, TUBB4B, TWNK, UFL1, ULK1, ULK2, UPF1, UQCRC2, USP10, USP28, VAPA, VAPB, VCP, VIM, VRK3, WASHC3, WDR18, WDR41, YBX1, YTHDC1, YTHDF2, ZCCHC3, ZMPSTE24

Column: 41598_2021_92408_MOESM2_ESM.xlsx-GFP_vs_FIP200_MED-Gene_names
Caption: binding partners were TBK1, TBKBP1/SINTBAD, and several autophagy receptors (TAX1BP1, SQSTM1/p62, and NBR1) (Table **S1**)  Supplementary Information 2
Genes (614): AAAS, ABCD3, ACADSB, ACLY, ACP1, ACSL1, ACSL4, ACTR1A, ACTR3, ADSS2, AGO2, AHCY, AIMP1, AIMP2, AIP, ALDH18A1, ALDH1B1, ALDH3A2, ALDH7A1, ANKRD26, APC, APOBEC3C, ARAF, ARFIP1, ARL1, ATG13, ATG16L1, ATG5, ATP13A1, ATP2A2, ATP5F1A, ATP5F1C, ATP6V1H, ATXN10, ATXN2L, AURKA, AZI2, BAG2, BANF1, BBS4, BCAP31, BCKDHB, BRK1, BUB3, C1QBP, C9orf72, CACYBP, CAD, CAND1, CANX, CAPZA1, CAPZA2, CAPZB, CARM1, CBS, CCAR2, CCDC138, CCDC47, CCPG1, CCT2, CCT3, CCT4, CCT5, CCT6A, CCT7, CCT8, CD2AP, CDIPT, CDK1, CDK5RAP3, CDS2, CENPM, CEP170, CFL1, CIAPIN1, CKAP4, CLPTM1, CLTC, CNBP, CNN3, COASY, COPB1, COPS3, COPS4, CORO1C, CRKL, CSE1L, CSK, CSRP2, CSTB, CTBP2, CTPS1, CTTN, CUX1, CYB5R3, DAD1, DARS1, DCAF7, DCUN1D5, DDB1, DDOST, DDRGK1, DDX1, DDX17, DDX20, DDX21, DDX39B, DDX5, DDX6, DHCR7, DHRS7B, DHX15, DHX30, DHX36, DHX9, DLD, DNAAF5, DNAJA1, DNAJA2, DNAJB6, DNAJC10, DNAJC7, DNPEP, DOLPP1, DPM1, DPYSL2, DPYSL3, DSG1, DSP, DSTN, DUT, DYNC1H1, DYNC2I2, DYNLL1, EBP, EDC3, EDC4, EEF1G, EEF2, EIF3D, EIF4A3, EIF4E, EMC1, EMC2, EMC3, EMC4, EMC6, EMD, ENTR1, EPHX1, EPRS1, ERC1, ERLIN2, ESYT1, ETAA1, FAF2, FAR1, FARSA, FARSB, FASN, FBXO22, FBXO3, FBXO31, FDFT1, FKBP8, FLAD1, FLNA, FMR1, FN3KRP, FXR2, G3BP2, G6PD, GAPDH, GARRE1, GART, GCDH, GCLM, GCN1, GEMIN5, GFPT1, GGCT, GIGYF2, GLG1, GLOD4, GMDS, GMPS, GNB1L, GNPAT, GSR, GSTM3, H1-4, H4C1, HACD3, HACL2, HDAC10, HDAC6, HERC2, HM13, HNRNPC, HNRNPD, HNRNPF, HNRNPH1, HNRNPK, HNRNPM, HNRNPU, HNRNPUL1, HPRT1, HRNR, HSBP1, HSD17B10, HSD17B12, HSD17B4, HSDL1, HSDL2, HSP90AA1, HSP90AB1, HSPA1A, HSPA5, HSPA8, HSPA9, HSPD1, IAH1, IARS1, IBA57, IDH2, IDH3A, IGF2BP1, IGF2BP3, IKBIP, IMPDH2, INA, IPO5, IPO7, IRAK1, IRS4, ISOC1, ISOC2, ISYNA1, ITPR3, JUP, KARS1, KCTD6, KHDRBS1, KHSRP, KPNA2, KPNB1, KRT1, KRT10, KRT14, KRT16, KRT18, KRT19, KRT2, KRT5, KRT6A, KRT6B, KRT8, KRT9, KRTCAP2, KTN1, LANCL1, LANCL2, LARP1, LARP4B, LARS1, LAS1L, LBR, LDHB, LEMD2, LEMD3, LGALS3BP, LIG3, LMAN1, LMAN2, LONP2, LRRC40, LRRC47, LRRC59, LSM12, LSM14A, LTV1, MAP1B, MAP7D2, MAT2A, MATR3, MCM3, MCM4, MCM5, MCM7, MCMBP, MDN1, MGMT, MGST1, MIB1, MIF, MKRN2, MLEC, MOV10, MPG, MSH6, MTAP, MTHFD1, MTHFD1L, MTMR4, MYD88, MYH9, NACA, NBR1, NCBP1, NCDN, NCKAP1, NCLN, NECAP1, NEURL4, NKTR, NOL9, NOSIP, NT5DC2, NTPCR, NUBP1, NUBP2, NUDC, NUDT16L1, NUFIP2, NUP155, OAT, OFD1, OPA1, OSBPL8, PABPC1, PABPC4, PAICS, PARK7, PARP1, PCBP1, PCBP2, PCM1, PCMT1, PDCD2, PDCD2L, PDCD6, PDCD6IP, PDHA1, PEF1, PELO, PELP1, PEX14, PEX5, PFAS, PFKP, PFN2, PGLS, PGRMC1, PGRMC2, PHGDH, PIGS, PIGT, PITHD1, PKM, PLD3, PLK1, PLS3, PM20D2, PML, POLDIP2, POR, PPA1, PPAT, PPIA, PPP1CA, PPP2R1A, PPP2R2A, PRDX1, PRDX2, PRDX3, PRDX4, PRDX6, PREB, PRKAG1, PRKDC, PRMT1, PRRC2C, PSMA2, PSMA5, PSMA6, PSMB2, PSMC1, PSMC2, PSMC3, PSMC5, PSMC6, PSMD1, PSMD2, PSMD3, PSMD6, PSME2, PSME3, PTBP1, PTDSS1, PTGES3, PTPN1, PTPN11, PTRH2, PURA, RACK1, RANGAP1, RARS1, RAVER1, RB1CC1, RBBP7, RBM12B, RBM14, RBMX, RCC2, RECQL, RNGTT, RPA1, RPA2, RPA3, RPL10, RPL10A, RPL11, RPL12, RPL13, RPL14, RPL15, RPL17, RPL18, RPL18A, RPL19, RPL21, RPL23, RPL24, RPL27, RPL27A, RPL28, RPL3, RPL30, RPL35A, RPL36, RPL38, RPL4, RPL6, RPL7, RPL7A, RPL8, RPLP1, RPLP2, RPN1, RPN2, RPP30, RPS11, RPS12, RPS13, RPS14, RPS15A, RPS16, RPS18, RPS2, RPS20, RPS23, RPS25, RPS27, RPS27L, RPS28, RPS3, RPS3A, RPS4X, RPS5, RPS6, RPS7, RPS8, RPS9, RRBP1, RRM1, RTCB, RTF2, SAFB, SAFB2, SCAMP3, SCD, SCFD1, SDHA, SDHB, SEC11A, SEC16A, SEC22B, SEC23A, SEC23B, SEC23IP, SEC24C, SEC61A1, SEC63, SERBP1, SERPINB12, SERPINB6, SH3GLB2, SKIC8, SKP1, SLC27A4, SLFN11, SMAP1, SMC1A, SMC3, SMCR8, SNRPA1, SNRPD2, SOAT1, SPTAN1, SQSTM1, SRPRA, SRPRB, SRRM2, SRSF1, SRSF10, SRSF7, SRSF9, SSBP1, SSR1, SSR3, SSR4, STARD7, STAT3, STRAP, STT3A, STT3B, SUGT1, SURF4, SYNCRIP, TAGLN2, TAMM41, TAP1, TARDBP, TARS2, TAX1BP1, TBC1D15, TBK1, TBKBP1, TCP1, TECR, TELO2, TIMM50, TK1, TM9SF2, TM9SF3, TMED10, TMED9, TMEM109, TMEM205, TMEM33, TMEM43, TMEM97, TMF1, TMPO, TMTC3, TNPO1, TNRC6A, TNRC6B, TOPORS, TP53BP1, TRA2A, TRA2B, TRIM25, TRIM27, TRIM28, TRIM4, TRIM65, TRIP13, TSG101, TTK, TUBA1B, TUBA1C, TUBB, TUBB2B, TUBB4B, TUBB6, TUBB8, TUFM, TWNK, TXN, UBA1, UBE2L3, UFL1, ULK1, ULK2, UPF1, UQCRC2, USP10, USP24, USP28, USP5, VAPA, VAPB, VCP, VIM, VRK3, WASHC3, WDR18, WDR41, XPO1, XPO5, XPOT, XRCC3, XRCC5, XRCC6, XRN2, YBX1, YRDC, YTHDC1, YTHDF2, YWHAE, ZCCHC3, ZMPSTE24, ZW10
